Gene lists read by software from the paper's tables and supplementary files (Rummagene). Names were converted to human gene symbols, whatever the organism studied; row order is not kept.

Genes (12): CD37, TNFRSF4, CCR8, TNFRSF10B, TNFSF10, CD19, CD38, MET, EGFR, CD70, CCR4, ERBB2
Column: 41573_2022_Article_501.nxml--Target
Caption: the different phases of antibody functional response activation as defined above and in Fig. **1**  Avidity-based therapeutic antibody concepts in the clinic and engineering platformsMETEGFRHER2SARS-CoV-2 spikeHIV-1 envelopeZaire ebolavirus (ZEBOV) glycoproteinCD1d, Vδ2 TCREGFR, HER2, HER3DR5OX40TRAILC1qCD38CD37CCR8CD70CD19CCR4CD20IL-5RαEGFR, MET

Paper: PMC9255845
